Paper: PMC12611083
Gene lists read by software from the paper's tables and supplementary files (Rummagene). Names were converted to human gene symbols, whatever the organism studied; row order is not kept.

Column: cells-14-01688.nxml-Table_1-Protein; cells-14-01688.nxml-Table_2-Protein
Genes (5): MYH9, TPM1, NCAM1, RUVBL1, BASP1
